Paper: PMC7071772
Gene lists read by software from the paper's tables and supplementary files (Rummagene). Names were converted to human gene symbols, whatever the organism studied; row order is not kept.

Column: 12863_2020_835_MOESM4_ESM.xlsx-A-Unnamed_2
Caption: ≥ 0.20 was selected because it represented the extreme (< 1%) outliers amongst the 6**4**  Additional file 4 : Table S3. SNPs with absolute differences in derived allele frequencies between African and non-African population equal to or more than 0.20. The data are sorted by differences of derived allele frequency
Genes (106): ADCYAP1, ADIPOQ, ADM2, AGRP, AGT, APLN, ASIP, AVP, CALCA, CALCB, CBLN1, CBLN2, CBLN3, CBLN4, CCK, CGA, CHGA, CHGB, CRH, DBI, EDN1, EDN2, EDN3, FSHB, GAL, GALP, GAST, GCG, GH1, GHRH, GHRL, GIP, GNAO1, GNAS, GRP, HCRT, IAPP, IGF1, IGF2, INS, KISS1, KNG1, LEP, LYNX1, MLN, NAMPT, NICOL1, NMB, NMS, NMU, NPB, NPPA, NPPC, NPS, NPVF, NPW, NRXN1, NRXN2, NRXN3, NTF3, NTF4, NTS, NUCB1, NUCB2, NXPH1, NXPH2, NXPH3, NXPH4, PCSK1N, PDYN, PENK, PLAT, PNOC, POMC, PRL, PROK1, PROK2, PTH, PTHLH, PYY, QRFP, RAPGEF2, RETN, RETNLB, RLN2, RLN3, SCG2, SCG3, SCG5, SERPINA11, SERPINA12, SERPINA6, SERPINI2, SORT1, TAC1, TAC3, TENM1, TENM2, TENM3, TENM4, TRH, TSHB, UBL5, UTS2, UTS2B, VIP

Column: 12863_2020_835_MOESM2_ESM.xlsx-A-Table_S2_General_information_on_the_variants_data_for_131_neuropeptide_genes; 12863_2020_835_MOESM2_ESM.xlsx-A-Unnamed_1; 12863_2020_835_MOESM1_ESM.xlsx-A-Table_S1_List_of_131_neuropeptide_genes_in_human
Caption: total of 769,597 variable sites were identified in the 131 neuropeptide genes (Additional file **2**)  Additional file 2 : Table S2. General information on the variants data for 131 neuropeptide genes
Genes (130): ADCYAP1, ADIPOQ, ADM, ADM2, AGRP, AGT, APLN, ASIP, AVP, CALCA, CALCB, CARTPT, CBLN1, CBLN2, CBLN3, CBLN4, CCK, CGA, CHGA, CHGB, CORT, CRH, DBI, EDN1, EDN2, EDN3, EPO, FSHB, GAL, GALP, GAST, GCG, GH1, GHRH, GHRL, GIP, GNAO1, GNAS, GNRH1, GNRH2, GRP, HCRT, IAPP, IGF1, IGF2, INS, INSL3, KISS1, KNG1, LEP, LHB, LYNX1, MLN, NAMPT, NICOL1, NMB, NMS, NMU, NPB, NPFF, NPPA, NPPB, NPPC, NPS, NPVF, NPW, NPY, NRXN1, NRXN2, NRXN3, NTF3, NTF4, NTS, NUCB1, NUCB2, NXPH1, NXPH2, NXPH3, NXPH4, OXT, PCSK1N, PDYN, PENK, PLAT, PMCH, PNOC, POMC, PPY, PRL, PRLH, PROK1, PROK2, PTH, PTH2, PTHLH, PYY, QRFP, RAPGEF2, RETN, RETNLB, RLN1, RLN2, RLN3, SCG2, SCG3, SCG5, SCT, SERPINA11, SERPINA12, SERPINA6, SERPINI2, SORT1, SST, TAC1, TAC3, TAC4, TENM1, TENM2, TENM3, TENM4, TRH, TSHB, UBL5, UCN, UCN2, UCN3, UTS2, UTS2B, VGF, VIP

Column: 12863_2020_835_MOESM1_ESM.xlsx-A-Unnamed_1
Caption: A total of **1**  Additional file 1 : Table S1. List of 131 neuropeptide genes in human
Genes (129): ADCYAP1, ADIPOQ, ADM, ADM2, AGRP, AGT, APLN, ASIP, AVP, CALCA, CALCB, CARTPT, CBLN1, CBLN2, CBLN3, CBLN4, CCK, CGA, CHGA, CHGB, CORT, CRH, DBI, EDN1, EDN2, EDN3, EPO, FSHB, GAL, GALP, GAST, GCG, GH1, GHRH, GHRL, GIP, GNAO1, GNAS, GNRH1, GNRH2, GRP, HCRT, IAPP, IGF1, IGF2, INS, INSL3, KISS1, KNG1, LEP, LHB, LYNX1, MLN, NAMPT, NICOL1, NMB, NMS, NMU, NPB, NPFF, NPPA, NPPB, NPPC, NPS, NPVF, NPW, NPY, NRXN1, NRXN2, NRXN3, NTF3, NTF4, NTS, NUCB1, NUCB2, NXPH1, NXPH2, NXPH3, NXPH4, OXT, PCSK1N, PDYN, PENK, PLAT, PMCH, PNOC, POMC, PPY, PRL, PRLH, PROK1, PROK2, PTH, PTH2, PTHLH, PYY, QRFP, RETN, RETNLB, RLN1, RLN2, RLN3, SCG2, SCG3, SCG5, SCT, SERPINA11, SERPINA12, SERPINA6, SERPINI2, SORT1, SST, TAC1, TAC3, TAC4, TENM1, TENM2, TENM3, TENM4, TRH, TSHB, UBL5, UCN, UCN2, UCN3, UTS2, UTS2B, VGF, VIP

Column: 12863_2020_Article_835.nxml--HGNC_Symbol
Caption: cutoff point of DAF ≥ 0.20 was selected because it represented the extreme (< **1**)  Twenty SNPs in neuropeptide genes that are highly differentiated between Africans and non-AfricansINSQRFPGIPAGTUTS2BIGF2NPPANPWSERPINA11GNASNUCB2NPSCHGBGNAO1AGRPPYY
Genes (16): AGRP, AGT, CHGB, GIP, GNAO1, GNAS, IGF2, INS, NPPA, NPS, NPW, NUCB2, PYY, QRFP, SERPINA11, UTS2B
